Gene lists read by software from the paper's tables and supplementary files (Rummagene). Names were converted to human gene symbols, whatever the organism studied; row order is not kept.

Genes (44): CXCR4 CLIC5 HOPX DIO3 RUNX3 E2F2 SPRY1 TLN1 SOCS1 KBTBD7 ATG12 USP15 TGFB1I1 AIFM3 QKI PDCD4 KLF2 CCND2 FUS ADAMTS1 SPRY3 STAT1 HOMER1 STRN CD36 PAK2 DNMT1 DHCR24 SEMA3A KLF13 SOS1 RAC1 TP53INP1 BAK1 ZEB1 APC FOXO3 EFNA3 YBX1 ATG4A PTEN SIRT1 ATM FASLG
Column: ijbsv18p3194.nxml--Direct_target
Caption: Table **1**  List of ncRNA-target and the type of interaction present in networksFASLGCCND2E2F2HIC5DHCR24BAK1KLF13p53APCTP53INP1IGF-IRERG1SPRY3mTORPTENDNMT1p27ATG12SOS1SOCS1QKIRAC1PAK2SIRT1AMPKα2STAT1c-FosADAMTS1HOMER1HOPXKBTBD7PDCD4STRNSPRY1CXCR4AIFM3EFNA3DIO3GSK3βFOXO3ATMUSP15CLIC5ZEB1KLF2ATG4AABCA8BCD36miR-214TLN1SEMA3AmiR-142YB-1miR-22miR-675RUNX3miR-466kmiR-466imiR-320miR-558miR-497miR-145miR-92aFUSmiR-124miR-9amiR-17N1ICDmiR-133amiR-29a

Paper: PMC9134914
